Paper: PMC11438404
Source: Rummagene, which extracts columns of genes from supplementary tables. Genes are given as human symbols even where the study used another organism, and not in the table's order.

Column: 12917_2024_Article_4275.nxml-Table_1-Gene_Symbol
Genes (17): A2M, ALPL, ASPN, CLDN1, COXFA4L2, EBF1, EFEMP1, FGL2, IGF2, MEOX2, OGN, PDLIM3, RANBP3L, SLPI, TNFAIP6, TSPAN13, VCAM1

Column: 12917_2024_Article_4275.nxml-Table_2-Gene_Symbol
Genes (19): ADCY2, CDH6, CDH8, CLMP, CYYR1, GABRB1, GJA5, GPX6, GREM1, HAS2, ITGA2, ITGA6, LRFN5, MYO3A, PARM1, PRKCB, SHTN1, SULF1, TFPI

Column: 12917_2024_Article_4275.nxml-Table_3-Gene_Symbol
Genes (25): ACVR2A, AURKA, AURKB, BUB1B, CCNB1, CCNB2, CCND1, CDC20, CDCA8, CDK6, CDKN1A, CENPA, EGFR, ESR1, ITGB3, ITGB8, KIF11, KIF20A, KIF2C, KIF4A, NCAPG, NCAPH, NDC80, PBK, PLK1

Column: 12917_2024_Article_4275.nxml-Table_5-Upstream_Regulator; 12917_2024_4275_MOESM12_ESM.xls-FC_2_z_score_2_prediction-Upstream_Regulator
Genes (17): ACTL6A, BHLHE40, BMP4, EGFR, EGR1, ESR1, H2AZ1, HOXD8, JAG1, KAT2A, LAMA4, MITF, NFKBIA, NRG1, PPARGC1A, PRKAA2, SEMA7A

Column: 12917_2024_4275_MOESM9_ESM.docx-0-Primers
Genes (6): ASPN, ESR1, HSD3B1, TBP, VCAM1, VIM

Column: 12917_2024_4275_MOESM10_ESM.csv--Label
Genes (103): ACVR1B, ACVR2A, ACVRL1, AHR, AKT3, ARNT2, ATF3, AURKA, AURKB, BMP2, BMP4, BMP6, BMPR1B, BORA, BUB1B, CCNB1, CCNB2, CCND1, CCND2, CD44, CD9, CDC20, CDC25C, CDCA3, CDCA8, CDK6, CDKN1A, CDKN2C, CENPA, CIT, COL4A1, COL4A2, CYP1B1, DUSP1, E2F8, EGFR, EGR1, ELMO1, ESR1, FGF2, FGG, FLT1, FOS, FOSB, FOXA1, FOXO4, GADD45B, GADD45G, GATA4, GPC1, HCK, HSD11B2, HSD17B8, HSD3B1, INPP4B, INPP5D, ITGA1, ITGA10, ITGA11, ITGA2, ITGA3, ITGA6, ITGA9, ITGB3, ITGB8, JUNB, KIF11, KIF20A, KIF2C, KIF4A, KIT, KPNA2, LAMA1, LAMA4, LEF1, MAP3K5, MAP3K8, MIS18BP1, NCAPG, NCAPH, NDC80, NEDD4L, NOG, NR2F1, NRG1, NRP1, PBK, PIK3CG, PIK3R3, PLK1, PPP1R15A, PTGFRN, PTK2B, PTTG1, SEMA3D, SGK1, SHCBP1, SKA1, SKA3, SMAD7, SPDL1, VAV3, VCAM1

Column: 12917_2024_4275_MOESM12_ESM.xls-Upstream_Regulators-2000-2023_QIAGEN_All_rights_reserved
Genes (970): ABCB4, ACLY, ACSL4, ACTB, ACTL6A, ACVR1, ACVR1C, ADAM12, ADCYAP1, ADGRE2, ADRA1A, ADRA1B, ADRA1D, ADRB2, ADRB3, AGO2, AGPAT2, AGR2, AGT, AHR, AIP, AKT1, ALDH1A2, ALDH2, ALK, AMBRA1, ANGPT2, APC, APEX1, APH1B, APLN, APLP2, APOC1, APOE, APP, AR, AREG, ARHGAP1, ARHGAP21, ARID1A, ARID2, ARNT, ATF2, ATF4, ATG5, ATIC, ATM, ATN1, AURKB, AVP, BACH1, BAG1, BAHCC1, BCAN, BCAP31, BCAR1, BCL11A, BCL2, BCL2L12, BCL6, BDKRB2, BDNF, BHLHE40, BMI1, BMP10, BMP4, BMP6, BMP7, BMX, BNIP3L, BRAF, BRCA1, BRD2, BRD4, BRD7, BUB3, C5, CA9, CAB39L, CALCA, CALCR, CAMK2A, CAMKK2, CASR, CAT, CAV1, CBX2, CCAR1, CCK, CCL2, CCL5, CCN1, CCN2, CCN3, CCN5, CCNB1, CCND1, CCNH, CCR2, CCR5, CD2, CD24, CD38, CD40, CD40LG, CD44, CDCA2, CDH11, CDH3, CDHR1, CDK19, CDK4, CDK6, CDK9, CDKN1A, CDKN2A, CDKN2B, CEBPB, CEBPD, CELA2A, CELF1, CGA, CHCHD10, CHCHD5, CHD1L, CHEK2, CHMP6, CHRM1, CHRM3, CHRM4, CHUK, CIC, CIP2A, CITED2, CKAP2L, CLDN7, CLEC4G, CLOCK, CLPB, CLPP, CNR1, CNTF, COL17A1, COL4A3, COL5A1, COLQ, COMMD3-BMI1, COPS5, CPT1B, CR1L, CREB1, CREBBP, CREM, CRKL, CRTAP, CSF1, CSF2, CSF2RA, CSF2RB, CSF3, CST5, CTCF, CTF1, CTNNB1, CTSG, CTSK, CXCL12, CXCL8, CXCR4, CYB561A3, CYBA, CYBB, CYP11B2, CYP1B1, CYP24A1, CYP2J2, DAB2IP, DACH1, DBF4B, DCAF1, DCN, DDB1, DDR1, DDX19B, DDX20, DDX28, DDX5, DGCR8, DIAPH1, DICER1, DIO2, DKK1, DLC1, DLK1, DLL1, DLX1, DLX2, DLX5, DMD, DNMT1, DNMT3B, DOCK8, DRD1, DSCAM, DSCAML1, DSP, DUSP1, DUSP5, DUSP6, DYRK1A, DYSF, E2F1, E2F2, E2F3, E2F4, E2F5, ECSIT, EDN1, EDN3, EDNRA, EED, EFNA5, EGF, EGFR, EGR1, EGR2, EGR3, EHD3, EHMT1, EIF2AK2, EIF2AK3, EIF2S1, EIF4E, EIF4E2, EIF4EBP1, EIF4EBP2, EIF4G2, ELAVL1, ELF3, ELF4, ELK1, ELK4, ELL2, EMX2, ENG, ENTPD2, EP300, EP400, EPAS1, EPHA2, EPHB1, EPO, ERBB2, ERBB3, ERBB4, ERG, ERH, ERN1, ERVW-1, ESR1, ESR2, ESRRA, ETV7, EWSR1, EZH2, F10, F2, F2R, F2RL1, F3, F7, FADD, FAM168A, FANCA, FANCC, FAS, FAT1, FBN1, FBXL12, FBXO25, FBXO32, FBXW2, FCHSD2, FERMT1, FEV, FGF1, FGF19, FGF2, FGF4, FGF7, FGF8, FGFR1, FGFR2, FGFR3, FKBP10, FLCN, FLT3LG, FOS, FOSB, FOSL1, FOXA1, FOXF1, FOXF2, FOXL1, FOXL2, FOXM1, FOXO1, FOXO3, FOXO4, FOXP3, FSHB, FURIN, FZD7, GAS2L3, GAST, GATA1, GCG, GCLC, GDF11, GDF2, GDF9, GDNF, GFAP, GFER, GFI1, GFRA2, GH1, GIP, GIPC1, GLB1, GLI1, GLI3, GLIS1, GLO1, GMNN, GNA12, GNA14, GNA15, GNAQ, GNAS, GNL2, GNL3, GNRH1, GON4L, GPBP1, GPD1, GPER1, GPR68, GPS2, GRHL2, GRP, GSR, GSTO1, GUSB, H1-6, H2AX, H2AZ1, HAND1, HAND2, HAS1, HAVCR1, HAX1, HCFC1, HCRT, HDAC1, HDAC3, HDAC4, HDAC5, HDAC7, HELLS, HES1, HES7, HEY1, HFE, HGF, HHEX, HIF1A, HIVEP1, HMG20A, HMGA1, HMGXB4, HNF1B, HNF4A, HNF4G, HNRNPA2B1, HOXA1, HOXA10, HOXA5, HOXA9, HOXB4, HOXD10, HOXD8, HRAS, HSD11B1, HSF1, HSF2, HSPA9, HSPB1, HSPD1, HSPG2, HTT, HUWE1, HYAL1, ID2, ID3, IDO1, IFITM1, IFNA2, IFNG, IFNGR1, IFNL3, IGF1, IGF1R, IGF2, IKBKB, IKBKG, IKZF1, IKZF3, IL10RA, IL12A, IL12B, IL13, IL15, IL17A, IL1A, IL1B, IL1R1, IL1RN, IL2, IL22, IL27, IL3, IL31, IL4, IL5, IL6, IL9, ILF3, ING1, INHA, INHBB, INS, INSR, INTS11, IRAK4, IREB2, IRF1, IRF2BP1, IRF4, IRF6, IRF8, IRS1, ITGA3, ITGA5, ITGB3, JAG1, JAK1, JAK2, JUN, JUNB, KAT2A, KAT5, KAT6A, KCTD11, KDM1A, KDM2B, KDM3B, KDM4A, KDM4C, KDM5A, KDM5B, KDM8, KHDRBS1, KISS1, KLF10, KLF2, KLF4, KLF5, KLF6, KLK4, KMT2A, KMT5B, KRAS, KSR1, LAMA4, LAMTOR1, LAS1L, LATS2, LCN2, LCOR, LDB1, LDHA, LDLR, LEF1, LEP, LGALS3, LIF, LILRB2, LIN28A, LIN9, LIPE, LLGL2, LMNA, LMO2, LNX2, LONP1, LPA, LPAR1, LRP2, LRPAP1, LTBP1, LYN, MAFB, MAGEA4, MAML1, MAOA, MAP2, MAP2K1, MAP2K6, MAP3K1, MAP3K8, MAP4K4, MAPK1, MAPK13, MAPK14, MAPK3, MAPK8, MAPK8IP2, MAPK9, MAPKAPK2, MAPT, MAT1A, MAX, MAZ, MBNL3, MDC1, MECOM, MECP2, MED1, MED16, MED28, MED30, MEF2D, MEN1, MET, MEX3A, MFAP5, MFGE8, MGA, MGAT1, MITF, MKNK1, MLXIPL, MMP14, MMP2, MMP3, MOGAT1, MRTFA, MRTFB, MSH3, MSTN, MUC16, MXD1, MXI1, MYC, MYCL, MYCN, MYD88, MYL2, MYO6, MYOC, MYOD1, NAALADL2, NAB2, NAE1, NAMPT, NANOG, NCAM1, NCOR1, NDP, NEDD9, NEK6, NELFA, NELFB, NELFCD, NELFE, NEUROG1, NFAT5, NFATC2, NFATC3, NFE2L2, NFIB, NFIC, NFIL3, NFKB1, NFKB2, NFKBIA, NFU1, NFYA, NFYC, NGF, NKX2-3, NKX3-1, NLRP3, NME1, NMNAT1, NONO, NOP2, NOTCH1, NOTCH3, NPC2, NPM1, NPPA, NR1H2, NR1H3, NR3C1, NR3C2, NRAS, NREP, NRG1, NRG2, NRXN1, NSA2, NSUN6, NTRK1, NUBPL, NUMB, NUPR1, OGA, OMA1, ONECUT1, OPTN, OSM, OSMR, PAGR1, PARM1, PAX2, PAX3, PAX7, PBRM1, PCBP2, PCBP4, PCGF2, PCLAF, PDE3B, PDGFRA, PDLIM2, PEBP1, PEBP4, PELP1, PEX14, PGF, PGR, PHC2, PHF1, PHF12, PIAS2, PIM1, PIN1, PITPNA, PITX2, PKD1, PKNOX2, PLA2G2F, PLA2R1, PLAG1, PLAU, PML, POLR2A, POLR2M, POLR3G, POR, POU2F1, PPARA, PPARGC1A, PPIF, PPP3CA, PPP3CB, PRAME, PRDM1, PRKAA1, PRKAA2, PRKAG3, PRKCA, PRKCD, PRKCG, PRKDC, PRKN, PRL, PRLR, PRNP, PSEN1, PSMB11, PTEN, PTGER1, PTGER2, PTGES, PTGS1, PTGS2, PTH, PTK2, PTP4A1, PTP4A3, PTPA, PTPN3, PTPRJ, PTTG1, PUM1, PUM2, PXDN, RABL6, RAC1, RAD51, RAF1, RALA, RANBP3L, RARA, RARB, RARG, RARRES2, RASSF1, RASSF6, RB1, RBL1, RBL2, RC3H2, RCAN1, RELA, RET, RGS2, RHOB, RHOBTB2, RHOBTB3, RICTOR, RIPK2, RLIM, RND3, RNF111, RNF187, RNF2, ROR1, ROR2, RPS6KA4, RPS6KA5, RPTOR, RRAS2, RRM2, RSL1D1, RUNX1, RUNX3, RXRA, RXRB, S100A11, S100A6, S100P, SAFB, SALL4, SAMSN1, SAR1A, SASH1, SBDS, SCD, SDC2, SEMA5A, SEMA7A, SERPINE1, SETD2, SF3A3, SFN, SFTPA1, SGCA, SGPL1, SH3BP2, SIAH1, SIN3A, SIRT1, SIRT6, SIRT7, SKIC2, SKIL, SKP2, SLC13A1, SLC15A4, SLC22A5, SLC25A13, SLC29A1, SLC2A4, SMAD1, SMAD2, SMAD3, SMAD4, SMAD7, SMARCA1, SMARCA4, SMARCA5, SMARCB1, SMARCC1, SMARCD3, SMARCE1, SMOC2, SMURF2, SMYD1, SNAI1, SNCA, SNCG, SND1, SNRPA1, SOAT1, SOCS1, SOD1, SORL1, SOX1, SOX11, SOX2, SOX4, SP1, SP110, SP2, SP3, SPDEF, SPHK1, SPP1, SPRY2, SPTAN1, SRF, SRSF1, SS18, SSPN, ST6GAL1, ST8SIA2, STAT1, STAT3, STAT5A, STAT5B, STAT6, STIM1, STK11, STK17A, STX18, SUCNR1, SUV39H1, SVIL, SYK, SYNJ2BP, SYVN1, TAC1, TAF4, TASP1, TBK1, TBP, TBX2, TBX3, TBX5, TCF3, TCF4, TCF7L1, TCF7L2, TDO2, TEAD1, TEAD2, TEAD3, TEAD4, TERF1, TERF2, TERF2IP, TERT, TFDP1, TFEB, TFPI2, TFRC, TGFB1, TGFB1I1, TGFB2, TGFB3, TGFBR1, TGFBR2, TGIF1, TGM2, THBS4, THPO, THRB, TIA1, TICAM1, TIMP1, TLE1, TLE3, TLR4, TMPRSS6, TMSB4X, TNF, TNFAIP2, TNFAIP8, TNFRSF11B, TNFRSF1A, TNFRSF8, TNFSF11, TOP2B, TP53, TP63, TP73, TPH1, TPPP2, TRAF3IP2, TRAF7, TRAP1, TRAPPC1, TREM1, TREX1, TRIM31, TRIP12, TRPM3, TRPS1, TRPV1, TSC2, TSG101, TSPYL2, TSPYL5, TTN, TWIST1, TXNRD1, UBE3A, UBE4B, UCHL1, UCP1, UNG, UPF1, UPK3A, UQCC3, USP11, USP18, USP19, USP2, USP7, UXT, VANGL2, VCAN, VEGFA, VHL, WBP2, WNT1, WNT3A, WNT7A, WT1, WWTR1, XPA, XPO1, XRCC5, YAP1, YEATS4, YOD1, YTHDF1, YTHDF3, YWHAG, YWHAZ, YY1, ZAP70, ZBTB17, ZBTB18, ZBTB20, ZBTB33, ZBTB48, ZC3H14, ZEB1, ZEB2, ZFP36, ZFYVE16, ZMPSTE24, ZNF217, ZNF451, ZNF768
